Paper: PMC8814153 (part 2 of 2)
Gene lists read by software from the paper's tables and supplementary files (Rummagene). Names were converted to human gene symbols, whatever the organism studied; row order is not kept.

Column: 41467_2022_28301_MOESM5_ESM.xlsx-Sheet1-Uncommon_Hippocampal_slice_specific
Caption: a previous characterization of the autophagic cargo in cultured cell lines53, whereas the remaining 3**1**  Supplementary Data 1
Genes (653): ABAT ABCA5 ABCB8 ABCB9 ABCD2 ABHD3 ABLIM2 ACAD8 ACADL ACE ACOT11 ACSBG1 ACSL6 ACSS1 ACTR1B ACTR3B ADAM11 ADAM22 ADAM23 ADAP1 ADCK1 ADCY5 ADCY8 ADCYAP1R1 ADGRA1 ADGRL1 ADGRL3 ADO ADPRH AFG1L AGAP2 AGAP3 AGPAT1 AGPAT4 AHI1 AK5 AKAP7 ALDH1L1 ALDH1L2 AMPH AMT ANKRD63 ANKS1B ANTKMT AP3B2 AP3M2 AQP4 ARHGAP26 ARHGAP32 ARHGAP35 ARHGAP44 ARHGEF11 ARHGEF9 ARL10 ARVCF ASIC1 ASPHD2 ASTN1 ATL1 ATP1A2 ATP1B2 ATP5F1E ATP6V1G2 AUH BCAS1 BCAT1 BCKDHB BRAF BRK1 BRSK1 BRSK2 BSN C2CD2L CACNA1A CACNA1E CACNA2D2 CACNA2D3 CACNB4 CACNG2 CACNG3 CACNG8 CADM1 CADM2 CADM3 CADM4 CADPS CADPS2 CALB1 CALB2 CAMK1D CAMK2A CAMK2G CAMK4 CAMKV CAMSAP2 CAMSAP3 CARMIL2 CASKIN1 CBLN1 CCDC136 CCDC177 CD200 CDH10 CDK17 CEP170B CHCHD2 CHP1 CISD3 CLEC2L CLVS1 CMC2 CMPK2 CNBP CNKSR2 CNRIP1 CNTN2 CNTNAP2 COA3 COA7 COMTD1 COQ3 COQ6 COQ8B CORO2A CORO2B COX20 COX6B1 COX7B COX7C CPE CPLX1 CPLX2 CPNE4 CPNE6 CPT1C CR1L CRELD1 CRMP1 CRTAC1 CRYM CSPG5 CX3CL1 CYP46A1 CYRIA DAB2IP DAGLA DBT DCAKD DCLK1 DCLK2 DGKB DGKD DGKG DGKI DGKZ DHRS1 DHRS13 DIRAS1 DLG4 DLGAP1 DLGAP2 DLGAP3 DMAC1 DMTN DMXL2 DNAJC30 DNAJC6 DOCK3 DPP6 DPYSL3 DPYSL4 DPYSL5 DYNC1I1 EEF1B2 EHD3 ELFN2 ELMOD1 EMC1 EMC10 EMC2 EMC3 EMC7 EMC8 EML2 ENTPD2 EPHX2 EPM2AIP1 ERC2 ERI3 EXD2 FAAH FABP3 FABP7 FAIM2 FAM120C FAM234B FAM81A FBXL16 FBXL20 FBXO41 FDX2 FMN2 FOLH1 FSD1 FXYD6 FXYD7 GABBR2 GABRA1 GABRA2 GABRA3 GABRB1 GABRB2 GABRB3 GABRG2 GAD1 GAD2 GAS7 GATB GBA2 GCAT GCDH GDAP1L1 GDPD1 GFAP GFOD1 GGT7 GLDC GLRA1 GLRX2 GMPR2 GNAL GNAZ GNB2 GNB5 GNG2 GNG3 GNG7 GPD1 GPM6A GPM6B GPR158 GRIA1 GRIA2 GRIA3 GRIA4 GRID1 GRIN1 GRIN2A GRIN2B GRM1 GRM2 GRM3 GRM5 GRM7 GSTA4 GSTZ1 GUCY1B1 H1-3 HACD2 HACD3 HAP1 HCN1 HDAC11 HEPACAM HNMT HPCA HPCAL4 HSCB HSD11B1 ICA1 ICAM5 IGLON5 IGSF21 IL1RAPL1 ILDR2 INA INPP4A INPP5J IQGAP2 IQSEC2 IQSEC3 ISCU ITGB8 ITPKA JPH3 KALRN KBTBD11 KCNA1 KCNC1 KCND2 KCND3 KCNIP4 KCNJ10 KCNJ3 KCNQ2 KCNT1 KCTD16 KIAA0513 KIF5C KIFBP KYAT3 LDAH LETMD1 LGALSL LGI1 LINGO1 LMTK3 LRRC4B LRRC4C LRRC7 LSAMP LY6H LYNX1 MADD MAOA MAOB MAP2K4 MAP6 MAPK8IP3 MAPRE3 MAPT MARCHF5 MARK1 MARK4 MARS2 MBP MCEE MCU MDGA2 ME3 MFSD6 MICOS13 MICU1 MICU3 MIGA2 MIMS1 MIMS2 MLC1 MMAA MOB4 MPC1 MPC2 MPP2 MPV17 MRAS MRPL35 MRPS33 MRS2 MSRA MSRB2 MT-ND1 MT-ND3 MT3 MTARC2 MTCL3 MTERF2 MTFR1L MTMR1 MYDGF NADK2 NAPB NAXE NCALD NCKIPSD NDRG2 NDRG4 NDUFA1 NDUFA11 NDUFAF5 NDUFAF7 NDUFB2 NDUFB7 NEBL NECAB2 NECAP1 NECTIN1 NEFH NEFL NEFM NFASC NGEF NIPSNAP3B NLGN2 NLGN3 NLRX1 NOS1 NPTX1 NPTXR NRGN NRXN1 NRXN3 NSG1 NT5C NT5C3A NT5M NTM NTRK2 NTRK3 NUBPL OGDHL OLFM1 OLFM2 OMG OPCML OXNAD1 OXR1 PACSIN1 PAK1 PAK3 PALM2AKAP2 PARL PARS2 PCBD2 PCCA PCLO PCSK1N PDE10A PDE1A PDE1B PDE2A PDK1 PDK2 PDK3 PDP2 PDXP PEX5L PGAP1 PGBD5 PGS1 PHACTR1 PHF24 PHYHIP PHYHIPL PICK1 PIP5K1C PITPNC1 PITPNM1 PITPNM2 PKM PLCH2 PLCL2 PLCXD3 PLGRKT PLP1 PLPP3 PLPPR4 PLXNA4 PLXNB1 PNPLA8 POMGNT2 PPFIA2 PPFIA3 PPM1E PPM1H PPP1R1B PPP2CA PPTC7 PRELID3A PREPL PREX1 PRICKLE2 PRKAR2B PRKCB PRKCE PRKCG PRODH PRRT2 PRRT3 PRUNE1 PRXL2A PRXL2B PSD PTPRN2 PURG PVALB PYGM RAB9B RABL6 RACK1 RAP1GAP RAPGEF2 RAPGEF4 RASAL1 RASGRF1 RBMXL1 REEP1 REEP2 RGS6 RGS7 RGS7BP RIMBP2 RIMS1 RIMS2 RMDN1 RMDN3 RNF14 ROGDI ROMO1 RPH3A RPS27A RPS6KA2 RTCB RUFY3 RYR2 S1PR1 SARDH SARM1 SCAI SCAMP5 SCN1B SCN2A SCN2B SCN3B SDR39U1 SELENOO SELENOW SEPTIN3 SEPTIN4 SEPTIN5 SEZ6L SFXN5 SGIP1 SH3BGRL2 SH3GL2 SHANK1 SHANK2 SHANK3 SHISA7 SIK3 SLC12A5 SLC14A1 SLC17A6 SLC17A7 SLC1A2 SLC22A17 SLC24A2 SLC25A16 SLC25A19 SLC25A23 SLC25A25 SLC25A27 SLC25A29 SLC25A42 SLC25A44 SLC25A51 SLC25A53 SLC30A3 SLC30A9 SLC32A1 SLC35A4 SLC38A3 SLC39A12 SLC4A10 SLC4A4 SLC6A1 SLC6A11 SLC6A7 SLC7A14 SLC7A8 SLC8A1 SLC8A2 SLITRK5 SMAP2 SMIM12 SMPD2 SMPD3 SNAP25 SNAP91 SNCB SNPH SNTA1 SORBS1 SORBS2 SORCS2 SPARCL1 SPG7 SPTBN4 SRCIN1 SRGAP3 SRR STRN4 STX1A STX1B STXBP5L SULT4A1 SUMO2 SUOX SV2A SV2B SV2C SYN1 SYN2 SYN3 SYNE1 SYNGR3 SYNJ1 SYNPR SYT12 SYT2 SYT3 SYT7 TAGLN3 TAMM41 TANC2 TECPR1 THEM6 TIMM21 TIMMDC1 TK2 TLCD3B TMEM121B TMEM143 TMEM160 TMEM163 TMEM178B TMEM35A TMOD2 TNIK TOMM40L TOMM5 TOMM70 TPPP TPPP3 TRAF3 TRAPPC1 TRAPPC10 TRAPPC11 TRIM3 TRIM9 TRMU TSTD3P TTC7B TTYH1 TUBB TUBB4A TUSC3 UNC13A UQCC1 UQCC2 USP30 VAMP1 VAT1L VPS50 VSNL1 VWA8 WASF3 WASL WDR37 WDR47 WIPF3 WIPI2 WNK2 ZC2HC1A

Column: 41467_2022_28301_MOESM6_ESM.xlsx-dynamic_cargo_LTD-gene_name
Caption: Next, we compared the cargo obtained under control and LTD conditions. Of the total **2**  Supplementary Data 2
Genes (366): AAK1 ABR ACADM ACADS ACADVL ACOT7 ACOX1 ACSBG1 ACSF2 ADAM22 ADAM23 ADCY5 ADD1 ADD2 AGPAT1 AHCYL1 AHCYL2 AK3 AK5 ALDH1A1 ALDH1B1 ALDH4A1 ALDH6A1 ALDOC AMPH ANK2 ANKFY1 ANKS1B AP3B2 AP3D1 ARF6 ARHGAP32 ARHGAP35 ARHGEF11 ARHGEF7 ARMC10 ASAH1 ASAP1 ASPHD2 ASRGL1 ATP1A1 ATP1A3 ATP1B1 ATP2A2 ATP5F1A ATP5F1C ATP5F1E ATP5IF1 ATP5ME ATP5MF ATP6V0A1 ATP6V0D1 ATP6V1D ATP6V1G2 ATP8A1 ATXN10 BCL2L13 BIN1 BRAF BRK1 BSN CACNA1E CACNA2D1 CACNG3 CADPS2 CALB2 CAMK2A CAMK2B CAMK2D CAMK2G CAMKV CAMSAP2 CAT CBLN1 CBS CCT7 CDC42BPB CDS2 CEP170 CFL1 CFL2 CISD2 CIT CLASP1 CLASP2 CNBP CORO1A CORO1B CORO1C CORO2B COX5B CPLX1 CPLX2 CPT1C CRELD1 CRMP1 CSRP1 CTNNA2 CTNNB1 CTSD CTTN DBI DCLK1 DCTN1 DECR1 DGKE DLAT DLG1 DLG2 DLG4 DLST DMTN DMXL2 DNAJA1 DNAJB4 DNM1 DNM2 DPYSL2 DPYSL3 DPYSL4 DPYSL5 DSTN ECH1 ECI1 EEF1A1 EEF1G EFHD2 EIF2S2 EIF3A EIF4B EIF4H EML2 EPB41L1 EPB41L3 ERC2 ETFB EXOC3 EXOC7 FABP5 FABP7 FAM81A FDXR FERMT2 FUS FYN GAD1 GAS7 GFAP GFER GLO1 GLUD1 GLUL GPHN GPRIN1 GRIA2 GRIA3 GRIN1 GRK2 GSK3A GSTK1 GSTM5 H1-0 HADH HADHB HDHD2 HMGCS1 HNRNPA1 HSD11B1 HSDL2 HSP90AB1 HSPA5 HSPA8 HSPA9 HUWE1 HYOU1 ICA1 IDH2 IDI1 IL1RAPL1 INA INPP4A IQSEC1 IRGQ ITPKA KALRN KARS1 KCNA1 KCNQ2 KIF2A KIF5C KLC1 LAMTOR2 LGI1 MACROD1 MADD MAP1A MAP1B MAP2 MAP4 MAP6 MAPK8IP3 MAPRE2 MAPT MARCKS MARCKSL1 MARK1 MCCC2 MIGA2 MMUT MPP2 MPST MRPL1 MRPL12 MRPL45 MRPL58 MTFR1L MYH10 MYH9 MYL12B MYO5A NAP1L4 NARS1 NCEH1 NCKAP1 NDUFA10 NDUFA5 NDUFA8 NDUFS2 NDUFS3 NDUFS5 NEBL NEFL NEFM NF1 NFS1 NGEF NLGN3 NMT2 NPC2 NRGN OLA1 OLFM1 OXCT1 PABPC1 PACS1 PAK1 PCCB PCSK1N PDE2A PEA15 PFKL PHF24 PICK1 PIP5K1C PITPNM1 PKM PLCB1 PLEC POMGNT2 PPP1R9A PPP1R9B PPP2R5D PPT1 PRDX6 PRKAR1A PRKAR2A PRKCA PRKCB PRKCE PRKCG PRODH PSAT1 PSD3 PSMA5 PSMC2 PSMC5 PSMD3 PVALB PYGB RAB14 RAB1A RAB1B RAB2A RAB3A RAB3C RALGAPA1 RAP1GAP RAP2A RAP2B RASAL1 REEP5 RGS7 RHEB ROCK2 RPH3A RPL30 RPS10 RPS6KA2 RTCB RTN1 RTN3 RTN4 SARDH SCN1B SCN2A SCN3B SCP2 SCRN1 SEPTIN3 SGIP1 SH3GL2 SIK3 SLC12A5 SLC14A1 SLC17A7 SLC25A18 SLC2A3 SLC30A3 SLC35A4 SLC39A12 SLC8A2 SNCB SNPH SPECC1 SPTBN1 SPTBN2 SRCIN1 STMN1 STRN STX1A STX1B STXBP1 SUB1 SUCLG1 SUCLG2 SV2B SYN1 SYN2 SYNGAP1 SYNGR3 SYNJ1 SYP SYT1 TARS1 TIMM44 TMEM109 TMEM35A TNIK TOMM5 TOMM70 TPI1 TPP1 TPPP TRIM2 TRIO TST TUBA4A TUFM TWF1 UBE2M UBE2O VCP VSNL1 WASHC5 WDR37 WIPF3
